Source: Rummagene, which extracts columns of genes from supplementary tables. Genes are given as human symbols even where the study used another organism, and not in the table's order.

Genes (6): CDH1, TJP1, ZEB1, ARID1A, GAPDH, VIM
Column: mmr-30-05-13325.nxml-Table_I-Gene

Paper: PMC11406482
